Paper: PMC10886578
Source: Rummagene, which extracts columns of genes from supplementary tables. Genes are given as human symbols even where the study used another organism, and not in the table's order.

Column: cells-13-00330.nxml-Table_1-Gene
Genes (23): DNAI1 DNAI2 DNAI3 DNAI4 DNAI7 DNAL1 DNAL4 DNALI1 DYNC1I1 DYNC1I2 DYNC1LI1 DYNC1LI2 DYNC2I1 DYNC2I2 DYNC2LI1 DYNLL1 DYNLL2 DYNLRB1 DYNLRB2 DYNLT1 DYNLT2B DYNLT3 NME9
